Source: Rummagene, which extracts columns of genes from supplementary tables. Genes are given as human symbols even where the study used another organism, and not in the table's order.

Genes (2320): A2M, AATF, ABAT, ABCA1, ABCC5, ABCF1, ABCG1, ABHD11, ABHD2, ABHD4, ABHD6, ABL1, ABLIM3, ABR, ABT1, ABTB1, ABTB2, ACACA, ACADM, ACAP1, ACE, ACO1, ACOT11, ACOX2, ACOX3, ACP2, ACP3, ACP5, ACSL1, ACSL4, ACSL5, ACSS2, ACTB, ACVRL1, ADA, ADA2, ADAM10, ADAM15, ADAM19, ADAM9, ADAMTSL4, ADARB1, ADCY3, ADCY7, ADCY9, ADD2, ADD3, ADGRE1, ADGRG2, ADGRG6, ADH5, ADISSP, ADK, ADORA2B, ADPGK, ADPRH, ADRA2B, ADRB2, AFAP1L1, AFF1, AFMID, AGO1, AGO4, AGPAT5, AGPS, AGTPBP1, AGTRAP, AHCY, AHDC1, AHNAK, AHNAK2, AHR, AHRR, AIFM2, AIG1, AK4, AK8, AKR1B1, AKT3, ALAD, ALCAM, ALDH1A1, ALDH1B1, ALDH3A2, ALDH3B1, ALDH5A1, ALDH6A1, ALDH7A1, ALPK1, AMD1, AMPD2, AMPD3, ANAPC7, ANGEL1, ANKDD1A, ANKH, ANKLE2, ANKRD1, ANKRD63, ANO5, ANO6, ANO9, ANOS1, ANPEP, ANXA11, ANXA2, ANXA4, AP1G2, AP1S2, AP2B1, AP3S1, AP5Z1, APAF1, APBA1, APMAP, APOBEC3G, APOL3, APOO, APPL2, ARAP1, ARFGAP3, ARFRP1, ARG2, ARHGAP18, ARHGAP24, ARHGAP25, ARHGAP26, ARHGAP27, ARHGAP35, ARHGEF1, ARHGEF17, ARHGEF2, ARHGEF3, ARHGEF37, ARHGEF6, ARHGEF9, ARID3B, ARID5A, ARL15, ARL4A, ARL6IP1, ARL6IP5, ARL8A, ARMCX3, ARPIN, ARPP19, ARRB1, ARRDC3, ASAH1, ASAP2, ASB13, ASB6, ASIC1, ASNS, ASPH, ASRGL1, ASXL1, ATAD3A, ATAD3B, ATF4, ATF5, ATF6, ATF7, ATG2A, ATG4C, ATG4D, ATL3, ATP10D, ATP11C, ATP2A3, ATP2B4, ATP5MC3, ATP5PF, ATP6AP2, ATP6V0A1, ATP6V0D1, ATP6V0D2, ATP6V1E1, ATP6V1E2, ATP7A, ATP7B, ATP8A1, ATP8B2, ATP8B4, ATP9B, ATPAF1, ATRN, ATXN7L2, B3GLCT, B3GNT2, B4GALT1, BAALC, BABAM2, BACE1, BACH1, BATF, BBIP1, BCAR3, BCL10, BCL11B, BCL3, BCL6, BCL7B, BCL9L, BCR, BHLHE41, BICD2, BID, BIN3, BIRC3, BLNK, BLTP2, BMAL2, BMP2K, BMP6, BNIP3L, BRCC3, BRI3BP, BRPF1, BTBD19, BTBD2, BTD, BTG1, BTG2, BTG3, BTK, BTN2A1, C11orf21, C12orf57, C12orf75, C16orf54, C19orf38, C1QBP, C1QTNF1, C1RL, C1orf115, C1orf122, C1orf162, C1orf21, C22orf42, C2CD5, C3, C5, C5AR1, C5AR2, CA11, CA12, CAB39, CAD, CALHM2, CALM2, CALML4, CAMK1, CAMK1D, CAMK2B, CAMK2G, CAMK4, CAMKK2, CAMSAP1, CANT1, CAP1, CAPN11, CAPRIN2, CARD14, CARMIL3, CASP4, CASP9, CAST, CAT, CAV1, CAVIN1, CAVIN3, CBFA2T3, CBL, CBR3, CBX3, CC2D2A, CCDC102A, CCDC102B, CCDC112, CCDC149, CCDC57, CCDC88A, CCDC88C, CCDC9, CCDC92, CCDC9B, CCHCR1, CCL1, CCL15, CCL17, CCL19, CCL2, CCL20, CCL22, CCL23, CCL3, CCL3L3, CCL4, CCL4L2, CCL5, CCL7, CCL8, CCM2L, CCN3, CCND1, CCNDBP1, CCNK, CCNL2, CCNY, CCNYL1, CCR4, CCR7, CCSAP, CCT7, CCT8, CD101, CD109, CD163, CD163L1, CD180, CD2, CD22, CD247, CD274, CD300LB, CD302, CD36, CD38, CD4, CD40, CD44, CD46, CD48, CD5, CD58, CD7, CD79A, CD79B, CD80, CD82, CD83, CD84, CD9, CD96, CDA, CDC26, CDC42EP2, CDC50A, CDCA7L, CDK11A, CDK14, CDK2AP1, CDK5RAP2, CDK9, CDKL5, CDYL, CEBPA, CEBPB, CEBPZOS, CELF1, CELF2, CELSR1, CEPT1, CERS2, CERT1, CFAP161, CFAP20, CFAP36, CFAP58, CFAP97, CFLAR, CFP, CHCHD2, CHD1L, CHD3, CHI3L2, CHIC2, CHMP3, CHMP4B, CHMP7, CHN1, CHST13, CHST2, CHST3, CHTF8, CIITA, CIMAP1B, CIPC, CIRBP, CKB, CKS1B, CLASP2, CLCF1, CLCN3, CLCN4, CLDN14, CLEC2D, CLEC4E, CLIC5, CLIP2, CLK1, CLK3, CLN6, CLSTN1, CLTC, CMBL, CMC2, CNDP2, CNEP1R1, CNIH3, CNN2, CNOT12, CNOT3, COA6, COG5, COL23A1, COL24A1, COL4A2, COL7A1, COLEC12, COPA, COQ10A, COQ8A, CORO1C, CORO2A, COX17, COX7A2, COXFA4L3, CP, CPEB2, CPEB4, CPNE1, CPNE2, CPNE3, CPNE8, CPNE9, CPQ, CPT1A, CPVL, CR1, CRABP2, CREB5, CRTAM, CRTAP, CRTC2, CRYBG1, CRYL1, CSF1, CSF1R, CSF2RB, CSF3R, CSGALNACT2, CSNK1G3, CSTA, CTDSPL, CTIF, CTNNA1, CTNNBIP1, CTNND1, CTSB, CTSF, CTSO, CTSS, CTSV, CTTN, CUEDC1, CUL4B, CX3CL1, CXCL1, CXCL13, CXCL16, CXCL5, CXCL8, CXCR3, CXCR4, CXCR5, CXCR6, CYB561, CYBRD1, CYC1, CYFIP1, CYP27B1, CYP4F22, CYP4V2, CYP4X1, CYP51A1, CYS1, CYSLTR1, CYTH4, CYTL1, DAB2, DAP3, DAPK2, DAXX, DBI, DBNDD1, DBP, DCAF12, DCAF15, DCK, DCLK2, DCTN1, DCTPP1, DDA1, DDAH2, DDIAS, DDIT4, DDIT4L, DDX23, DDX39A, DDX56, DDX60L, DEF8, DENND11, DENND2B, DENND4C, DENND5A, DENND5B, DEPP1, DEPTOR, DESI1, DGAT2, DGLUCY, DHCR24, DHPS, DHRS1, DHRS9, DIP2C, DIPK2A, DIRAS1, DIRAS2, DIS3L, DLC1, DLGAP4, DLST, DLX3, DMPK, DMWD, DNAAF1, DNAAF5, DNAAF9, DNAH1, DNAJA1, DNAJA2, DNAJB5, DNAJB6, DNAJC2, DNAJC3, DNAJC7, DNASE2, DNASE2B, DNMT3A, DNPEP, DNTTIP2, DOCK1, DOCK10, DOCK11, DOCK7, DOLK, DOP1B, DOT1L, DPEP2, DPY19L1, DPYD, DRAM1, DRAM2, DRC8, DSG2, DTNB, DTX2, DUSP3, DUSP4, DUSP5, DUSP8, DVL3, DYNLL2, DYNLT3, DYRK2, DYSF, EAF2, EBI3, ECE1, EDARADD, EDRF1, EEA1, EED, EEF1AKMT3, EEF1E1, EEIG1, EEPD1, EFCAB14, EFHD2, EFNA1, EFR3A, EFTUD2, EHBP1L1, EHD1, EHD4, EID3, EIF1, EIF1B, EIF2AK4, EIF2S2, EIF3D, EIF3M, EIF4EBP2, ELL2, ELMO1, ELMO3, ELOVL6, EMC7, EMG1, EMILIN2, EML3, EMP1, EMP3, ENO2, ENO3, ENOPH1, ENTPD6, ENY2, EOLA2, EOMES, EPAS1, EPB41L1, EPB41L2, EPDR1, EPHB6, EPHX1, EPN2, EPOP, EPS8, ERAP1, ERCC4, ERCC5, EREG, ERG28, ERGIC1, ERMN, ERMP1, ERN1, ERP44, ESPL1, ESPN, ESR1, ESRRA, ESYT1, ESYT2, ETFBKMT, ETNK1, ETS1, ETS2, EVL, EWSR1, EXOC3L1, EXOC6B, EXTL2, F13A1, FAABTP, FABP3, FABP4, FABP5, FADS1, FADS2, FADS3, FAIM2, FAM110A, FAM124A, FAM131B, FAM13A, FAM13B, FAM149B1, FAM174B, FAM199X, FAM20A, FAM219A, FAM228B, FAM234B, FAM3C, FAM78A, FAM81A, FAM91A1, FANCE, FAR1, FARP1, FAS, FASTKD4, FBN2, FBRS, FBXL19, FBXL5, FBXO32, FBXO38, FBXO44, FBXW11, FBXW2, FCGRT, FCHO2, FCHSD1, FCMR, FCN1, FCRLA, FDFT1, FECH, FES, FEZ2, FFAR4, FGD2, FGD4, FGD6, FGFRL1, FHL1, FIG4, FITM2, FKBP11, FKBP15, FKBP5, FKBP9, FLI1, FLNA, FLOT1, FLRT2, FLT1, FMNL1, FMNL3, FNBP1L, FOCAD, FOSL2, FOXP3, FOXRED2, FPGS, FPR3, FRAT1, FRMD3, FRMD4A, FRMD4B, FRRS1, FTSJ1, FUCA1, FUT4, FYB1, FYCO1, FZD1, FZD5, FZD7, FZR1, G0S2, GAA, GAB3, GABPB1, GADD45G, GAL, GALC, GALM, GALNT1, GALNT11, GALNT2, GARRE1, GARS1, GAS2L3, GAS6, GAS7, GASK1B, GATA2, GATM, GBP3, GCA, GCH1, GCLC, GCLM, GCNT1, GCNT4, GDI1, GEM, GFER, GFOD2, GGA2, GGCX, GGTA1, GIMAP8, GINS3, GIPR, GIT2, GK, GLCE, GLDN, GLG1, GLIPR2, GLIS3, GLO1, GLRX, GLRX2, GLUD1, GMEB1, GMIP, GNA13, GNAS, GNB4, GNG4, GNPDA1, GNPTAB, GNS, GOLGA7, GOLGA7B, GOLGA8B, GP1BA, GPAT2, GPAT4, GPC3, GPD1, GPD1L, GPER1, GPNMB, GPR132, GPR137B, GPR137C, GPR155, GPR157, GPR171, GPR34, GPR65, GPR84, GPX3, GRAMD1A, GRAMD4, GRAP2, GREM1, GRHL1, GRIN3A, GRINA, GSDME, GSK3A, GSR, GSTCD, GSTK1, GTF2B, GTF2E2, GTF3C5, GTPBP1, GTPBP4, GYPC, GZF1, GZMB, GZMK, H1-10, H1-2, H2AZ2, H6PD, HACD2, HADH, HADHA, HADHB, HAGH, HARS1, HAVCR2, HBEGF, HCAR2, HCAR3, HCK, HDAC4, HDAC5, HDAC6, HDGF, HDLBP, HEATR3, HEBP1, HECA, HELZ, HERC6, HES1, HEXA, HEXB, HGF, HGS, HGSNAT, HHAT, HHEX, HIBADH, HIC1, HINT1, HIPK3, HLA-DOA, HLA-DPA1, HLA-F, HLF, HLX, HMCES, HMG20B, HMGA1, HMGCR, HMGCS1, HNRNPA0, HNRNPH1, HNRNPL, HNRNPM, HOPX, HORMAD1, HP1BP3, HPCAL1, HPD, HPGD, HPGDS, HPS1, HS1BP3, HS2ST1, HS3ST2, HS3ST3B1, HS6ST1, HSD11B1, HSD17B11, HSD17B4, HSD3B7, HSDL2, HSH2D, HSPA8, HSPG2, HTT, HVCN1, IARS2, ICAM1, ICAM4, ICMT, IDH1, IDH2, IDO1, IDO2, IER3, IFIH1, IFITM1, IFNAR1, IFNGR1, IFNGR2, IGF1R, IGF2BP2, IGF2R, IGFBP4, IGFBP6, IGFN1, IGSF6, IK, IKBIP, IKZF1, IKZF4, IL12RB2, IL13, IL15RA, IL17RA, IL18, IL18BP, IL18RAP, IL1A, IL1B, IL1R1, IL1RN, IL23A, IL2RA, IL2RB, IL32, IL3RA, IL4I1, IL7R, ILF2, ILKAP, IMP4, IMPA2, IMPACT, INF2, INHBE, INKA2, INPP4A, INPP5D, INPPL1, INSIG2, INTU, IP6K2, IPO13, IQCB1, IQCE, IQGAP1, IRAK1, IRAK2, IRAK3, IRF2BPL, IRF4, ISYNA1, ITGA1, ITGA3, ITGA4, ITGA5, ITGA9, ITGAE, ITGAL, ITGAM, ITGB2, ITGB5, ITGB8, ITIH1, ITIH3, ITM2B, ITPKB, ITPR3, ITPRIP, ITSN1, JAG1, JAK3, JAKMIP1, JAZF1, JDP2, JMJD6, JUNB, JUND, KANK3, KANSL3, KCNAB2, KCNE3, KCNJ5, KCNK13, KCNMA1, KCNN4, KCNQ1, KCTD12, KCTD15, KCTD3, KCTD6, KDM1B, KDM3B, KDM6B, KEL, KGD4, KIAA0232, KIAA0930, KIAA1217, KIDINS220, KIF13A, KIF13B, KIF17, KLF13, KLF3, KLF5, KLF6, KLHL15, KLHL21, KLHL28, KLHL6, KMO, KPNA2, KRI1, KYNU, LAD1, LAG3, LAMA1, LAMB1, LAMB2, LAMB3, LAMP1, LAMP2, LAMP3, LASP1, LAT2, LCP1, LCP2, LDLRAD3, LEMD2, LGALSL, LGMN, LGR4, LHFPL2, LHFPL6, LHX2, LIF, LILRB1, LILRB2, LILRB5, LIMA1, LIMD1, LIMK2, LIMS1, LIPA, LLGL2, LMAN2L, LMBRD1, LMO2, LMO4, LNPK, LONP2, LPAR1, LPAR4, LPAR6, LPCAT2, LPCAT3, LPGAT1, LPIN2, LRG1, LRP1, LRP11, LRP5, LRRC32, LRRC37A3, LRRC4, LRRC75A, LRRC8D, LRRFIP1, LRRFIP2, LRWD1, LSM14B, LSP1, LSS, LTA, LTA4H, LTB4R, LTBP2, LY86, LY9, LYN, LYZ, M1AP, MACROH2A1, MADD, MAF, MAFF, MAFK, MAGOH, MAIP1, MAML2, MAML3, MAMLD1, MAN2A1, MAN2B2, MANBAL, MAOB, MAP1LC3A, MAP2K3, MAP3K3, MAP3K8, MAP3K9, MAP4, MAP4K4, MAP6D1, MAPK14, MAPK3, MAPK8, MAPKAPK2, MAPKAPK3, MAPRE1, MAPRE2, MARCHF2, MARCKS, MARCKSL1, MARK3, MARVELD1, MAZ, MBOAT1, MBP, MCEMP1, MCFD2, MCL1, MCOLN2, MDH1, MDH2, ME1, MED10, MED15, MED6, MEF2C, MEGF6, MEGF9, MEI1, MEPCE, MERTK, MET, METTL1, MFHAS1, MFSD1, MFSD12, MFSD2A, MGAT5, MGST1, MICA, MICAL1, MIDEAS, MIF4GD, MIIP, MIMS2, MINDY1, MINDY3, MIPEP, MITF, MKNK1, MLEC, MLLT10, MLLT6, MMD, MMP1, MMP10, MMP14, MMP7, MMS19, MN1, MNDA, MNMIP1, MOB2, MON1B, MOSPD2, MPC1, MPI, MPP1, MPZL1, MPZL3, MRC2, MRM2, MRPL47, MRPL52, MRPS18C, MRPS22, MRPS6, MRS2, MS4A14, MS4A4A, MS4A6A, MS4A7, MSANTD3, MSC, MSI2, MSMO1, MSN, MSR1, MT1E, MT1M, MT2A, MTARC1, MTARC2, MTCL2, MTFR1L, MTHFR, MTM1, MTMR1, MTMR10, MTMR12, MTMR4, MTSS1, MTURN, MTUS1, MUTYH, MXD1, MXI1, MXRA7, MYADM, MYB, MYEOV, MYH11, MYL12B, MYL6B, MYO15B, MYO1B, MYO1E, MYO1G, MYO5A, MYO7A, MYO9A, MYO9B, MYOZ1, MYRF, N4BP2L1, N4BP3, NAA16, NAAA, NACC2, NAGA, NAIP, NAMPT, NANOS1, NASP, NBN, NBPF1, NCALD, NCAM1, NCAPH, NCEH1, NCF1, NCKAP1L, NCOA7, NDP, NDRG1, NDUFA6, NDUFB6, NES, NEURL2, NEURL3, NFATC3, NFE2L1, NFE2L2, NFE2L3, NFIX, NFKB1, NFKB2, NFKBIB, NFKBIZ, NFYA, NGLY1, NHSL2, NIN, NINJ1, NINL, NIPAL2, NIPAL4, NIPSNAP3A, NISCH, NKAP, NKG7, NKIRAS2, NLN, NLRP12, NME1, NNT, NOL7, NOL9, NOP58, NOTCH2, NPL, NPLOC4, NPR1, NPRL2, NPTXR, NR1H3, NR5A2, NRGN, NRP1, NRROS, NSMCE4A, NSMF, NSUN3, NT5C, NTNG2, NUB1, NUDT16, NUMBL, NUP160, NUP50, NUP98, NXPE3, OASL, OAT, OAZ2, OCIAD2, OCSTAMP, OGFRL1, OLFML3, OLIG2, OLR1, OPN3, OPTN, ORAI1, ORAI2, ORC4, OSBP2, OSBPL11, OSBPL1A, OSBPL3, OSBPL5, OSGIN2, OTUD1, OTUD5, OTUD7B, OTULINL, OXLD1, OXR1, P2RX1, P2RY1, P2RY11, P2RY13, PABPC1, PABPC4, PACC1, PACS2, PACSIN2, PADI2, PAF1, PAK1, PAPSS1, PAQR4, PAQR8, PARD6B, PARP1, PARVG, PAXX, PBX3, PBX4, PBXIP1, PCGF2, PCK2, PCM1, PCMTD2, PCSK6, PCYOX1, PCYT1A, PDAP1, PDCD1, PDCD5, PDE3B, PDE4B, PDGFB, PDHX, PDIA6, PDK4, PDLIM2, PDLIM7, PDPR, PDRG1, PDS5A, PEBP1, PECAM1, PEDS1, PEPD, PER3, PFDN1, PFDN2, PFN1, PGBD5, PGM5, PHF11, PHKB, PHLDA2, PHYH, PHYHD1, PI4KA, PICK1, PIEZO1, PIGF, PIGK, PIH1D1, PIK3IP1, PIK3R1, PIK3R5, PILRA, PIM1, PIM2, PIM3, PINLYP, PIP4K2A, PIP4K2B, PIPOX, PITHD1, PKD1L1, PKIB, PLA2G15, PLA2G4A, PLA2G7, PLAAT3, PLAT, PLAUR, PLB1, PLBD1, PLCB2, PLCB4, PLCG2, PLCL2, PLD2, PLEC, PLEKHA2, PLEKHB2, PLEKHM2, PLGRKT, PLIN3, PLK3, PLPBP, PLPP1, PLPP6, PLXDC2, PLXNB2, PLXNC1, PLXND1, PMEPA1, PMFBP1, PMPCB, PNKD, PNMA1, PNPLA1, PNPLA7, PNRC1, POC5, POFUT3, POGK, POLD4, POLE3, POLR1C, POLR1H, POLR3D, PON2, POPDC3, POU2F2, PPA1, PPARA, PPIF, PPIP5K2, PPM1F, PPM1K, PPM1L, PPM1N, PPP1CC, PPP1R10, PPP1R12C, PPP1R18, PPP1R2, PPP1R21, PPP1R35, PPP2R5A, PPP3CA, PPP3CC, PPT1, PRAF2, PRAG1, PRCD, PRCP, PRDM1, PREPL, PRF1, PRKACB, PRKAR1A, PRKAR2A, PRKCB, PRKX, PRMT1, PRMT5, PRNP, PROB1, PROC, PROCR, PROS1, PRPF3, PRPS2, PRRC1, PRRX2, PRSS22, PRXL2A, PSMA1, PSMA3, PSMA4, PSMA5, PSMB1, PSMB2, PSMB4, PSMB5, PSMB6, PSMB8, PSMC1, PSMC3, PSMC4, PSMC5, PSMD11, PSMD12, PSMD3, PSMD5, PSMD6, PSMD7, PSMD8, PSME2, PSME3IP1, PSTPIP2, PTGER4, PTGES, PTGFRN, PTGIR, PTGR1, PTGR3, PTGS2, PTK2B, PTPMT1, PTPN12, PTPN18, PTPN2, PTPN22, PTPRF, PTPRJ, PTPRM, PTPRO, PTTG1, PUM3, PXN, PXYLP1, PYCR2, PYGB, PYGL, QKI, QPRT, QSER1, QSOX1, QSOX2, RAB11FIP1, RAB13, RAB23, RAB31, RAB32, RAB34, RAB35, RAB39B, RAB3D, RAB3IL1, RAB3IP, RAB42, RAB7A, RAB7B, RAB8B, RABEP2, RABEPK, RAD23B, RADX, RAE1, RALBP1, RALGPS2, RAP1B, RAP1GAP, RAP2A, RAP2B, RARRES1, RASA1, RASAL1, RASAL3, RASGRP1, RASGRP3, RASGRP4, RASL10A, RASL11B, RASL12, RASSF2, RASSF3, RASSF4, RB1, RBM5, RBM8A, RBPMS2, RCAN1, RCBTB2, RCC1L, RCN1, RDH11, RDX, REEP6, RELA, RELB, REPS1, REPS2, RERE, RET, RETSAT, REXO4, RFFL, RFTN1, RFXANK, RGL1, RGS12, RGS16, RGS18, RGS3, RHBDD2, RHBDF2, RHCG, RHOA, RHOBTB2, RHOC, RHOD, RHOF, RHOQ, RILPL2, RIMS3, RIN2, RIN3, RINL, RIPK2, RIT1, RNASE1, RNASE6, RNASEL, RNASET2, RND1, RNF121, RNF125, RNF130, RNF141, RNF144B, RNF170, RNF19B, RNF2, RNF20, RNF207, RNF7, RNPEPL1, RNPS1, ROR1, RORA, RPGR, RPIA, RPN1, RPP25, RPS6KA1, RPS6KA2, RPS6KA4, RRAD, RRAGD, RRAS2, RREB1, RSRC2, RSU1, RTEL1, RTL3, RTL6, RTN3, RTN4, RTN4R, RUNX2, RXRA, RYBP, S100A12, S100A3, S1PR5, SACK1G, SAFB, SAFB2, SAMD4A, SAMHD1, SAMSN1, SANBR, SARAF, SARDH, SASH3, SAT1, SAXO6, SBNO2, SCAMP1, SCAMP2, SCAMP4, SCARB1, SCARB2, SCARF1, SCCPDH, SCG5, SCIN, SCMH1, SCN9A, SCP2, SCPEP1, SCUBE2, SDC3, SDC4, SDCBP, SDCCAG8, SDHC, SEC14L1, SEC22C, SEC23A, SEC31A, SELENOP, SELENOS, SEMA3A, SEMA3G, SEMA4A, SEMA4D, SEMA6B, SEMA7A, SEPTIN2, SEPTIN4, SEPTIN5, SEPTIN9, SERINC2, SERPINB9, SERPINE1, SERPINF1, SERTAD1, SESN1, SETD3, SETD7, SETDB2, SEZ6L2, SFXN1, SFXN2, SFXN3, SFXN4, SGMS2, SGPP1, SGPP2, SH2D2A, SH3BGRL, SH3BP5L, SH3PXD2A, SH3RF1, SH3RF2, SH3TC1, SHC4, SHF, SHMT1, SHMT2, SHTN1, SIAE, SIDT2, SIPA1L2, SIRAL1, SIRPB1, SIRPB2, SIRPD, SKAP2, SKIC2, SKIL, SLAMF1, SLAMF6, SLAMF7, SLAMF8, SLC11A2, SLC12A6, SLC12A9, SLC15A3, SLC16A1, SLC16A3, SLC16A5, SLC16A6, SLC17A5, SLC19A1, SLC1A2, SLC1A3, SLC1A4, SLC24A4, SLC25A23, SLC25A24, SLC25A28, SLC25A29, SLC25A30, SLC25A37, SLC25A43, SLC25A44, SLC26A11, SLC27A1, SLC29A1, SLC2A1, SLC2A6, SLC2A9, SLC30A4, SLC31A1, SLC31A2, SLC35B2, SLC35B4, SLC35E3, SLC35F2, SLC35F6, SLC36A1, SLC37A2, SLC37A3, SLC38A5, SLC38A6, SLC39A10, SLC39A11, SLC39A13, SLC39A14, SLC39A8, SLC40A1, SLC41A2, SLC43A3, SLC44A1, SLC45A3, SLC45A4, SLC46A1, SLC46A3, SLC47A1, SLC48A1, SLC4A8, SLC50A1, SLC51B, SLC66A3, SLC7A11, SLC7A5, SLC7A8, SLC9A6, SLC9D1, SLCO2B1, SLCO3A1, SLCO4A1, SLF2, SLFN11, SLFN5, SLITRK4, SMARCA2, SMG9, SMIM12, SMIM14, SMIM30, SMOX, SMPD2, SMPDL3A, SNAP29, SND1, SNED1, SNRPA1, SNRPB, SNRPG, SNX10, SNX19, SNX2, SNX24, SNX29, SNX3, SNX30, SNX5, SNX6, SNX8, SOCS3, SORBS3, SORD, SORT1, SOWAHD, SOX4, SPAG1, SPAG7, SPARC, SPATA12, SPHK1, SPIN1, SPINT1, SPN, SPOCK2, SPON2, SPRED1, SPRN, SPRY2, SPTAN1, SPTBN2, SPTLC2, SQOR, SQSTM1, SRD5A3, SREBF1, SREBF2, SRGN, SRI, SRP68, SRPK2, SSBP2, SSH2, SSR2, SSR3, ST14, ST3GAL4, ST6GALNAC2, STAB1, STAC3, STAP2, STARD10, STARD13, STAT4, STAT5A, STAU2, STBD1, STIM1, STING1, STK17A, STK24, STK26, STK4, STOML1, STRA6, STRADB, STS, STT3B, STX1A, STX3, STYXL1, SUCLG2, SUCNR1, SUFU, SULF2, SULT1A1, SUMF1, SUMO3, SUPT7L, SV2C, SVIL, SWAP70, SYK, SYNE3, SYNGR3, SYNJ1, SYP, SYT11, SYT12, SYTL1, TAB2, TACC1, TACSTD2, TAF1D, TAF4, TAGLN3, TAMALIN, TANC2, TANK, TAOK1, TAP1, TAP2, TARS1, TAX1BP3, TBC1D10A, TBC1D14, TBC1D16, TBC1D2, TBC1D20, TBC1D22B, TBC1D25, TBC1D4, TBC1D5, TBC1D9, TBC1D9B, TBCCD1, TBCK, TBKBP1, TBX21, TBXA2R, TBXAS1, TCEAL3, TCF12, TCF7L2, TCHP, TCN2, TCOF1, TCP1, TDO2, TDRD3, TDRD9, TEC, TECR, TEF, TENT4B, TENT5A, TES, TEX2, TFEB, TGFBI, TGFBR1, TGFBR2, TGIF2, TGM2, TGOLN2, THADA, THBS1, THRA, TIAM2, TIFA, TIMM17A, TIMP1, TIMP2, TIPE3, TJP2, TK2, TLE1, TLK2, TLN2, TLNRD1, TLR4, TLR5, TM4SF1, TM6SF1, TM7SF3, TM9SF2, TMBIM6, TMCC1, TMCC3, TMED10, TMED5, TMEM106B, TMEM121B, TMEM130, TMEM132A, TMEM138, TMEM144, TMEM150B, TMEM156, TMEM164, TMEM170B, TMEM192, TMEM255A, TMEM266, TMEM37, TMEM38A, TMEM45A, TMEM45B, TMEM52B, TMEM63C, TMEM71, TMEM86A, TMEM87B, TMEM9, TMEM97, TMIGD3, TMT1A, TMTC1, TMX4, TNF, TNFAIP3, TNFAIP6, TNFAIP8, TNFRSF10C, TNFRSF11A, TNFRSF11B, TNFRSF18, TNFRSF1B, TNFRSF21, TNFRSF25, TNFRSF4, TNFRSF8, TNFRSF9, TNFSF12, TNFSF13, TNFSF15, TNFSF4, TNFSF8, TNFSF9, TNIK, TNIP1, TNIP2, TNIP3, TNRC18, TOM1, TP53I11, TP53INP1, TP53INP2, TP73, TPCN1, TPD52L2, TPI1, TPMT, TPP1, TPST2, TRAF1, TRAF2, TRAF3IP2, TRAF3IP3, TRAF4, TRAFD1, TRAK1, TRAM2, TRAPPC14, TREM2, TREML1, TRERF1, TRIM31, TRIM39, TRIM44, TRIM65, TRIP10, TRIQK, TRMT5, TRMT9B, TRPA1, TRPV2, TSC22D1, TSFM, TSHZ3, TSKU, TSPAN3, TSPAN32, TSPYL2, TTC17, TTC28, TTC3, TTC8, TTC9C, TTLL4, TUBA1A, TUBA1B, TUBA1C, TUBA4A, TUBB, TUBB2A, TUT1, TWSG1, TXN, TXNDC5, TXNRD3, UBAP2, UBASH3A, UBASH3B, UBC, UBE2D2, UBE2I, UBE2J1, UBE2J2, UBE2M, UBE2Q1, UBE2S, UBE2Z, UBE4B, UBP1, UBXN2B, UCP2, ULK3, UNC119, UNC13A, UNC13B, UNC5B, UNKL, UPB1, UPP1, USB1, USF1, USF2, USP3, USP46, UTP25, UXS1, VAMP3, VASH1, VAT1, VAV1, VCL, VCP, VDR, VEGFA, VGLL4, VILL, VIPR1, VKORC1L1, VMA22, VMO1, VMP1, VNN1, VOPP1, VPS26B, VPS26C, VPS35, VPS35L, VPS37C, VPS39, VPS8, VSTM2L, VWA5A, VWF, WASF2, WASHC5, WDFY4, WDR1, WDR11, WDR26, WDR37, WDR44, WDR46, WDR81, WDR91, WIPF1, WLS, WNK1, WNT5A, WTAP, XCL1, XIRP1, XPC, XRN2, XYLT1, YARS1, YBX1, YRDC, YTHDF3, YWHAB, YWHAE, YWHAZ, ZBED1, ZBED2, ZBED3, ZBTB17, ZBTB33, ZBTB4, ZC2HC1A, ZC3H12A, ZC3H12D, ZC3H13, ZC3H14, ZCCHC2, ZCCHC24, ZDHHC18, ZDHHC2, ZDHHC20, ZDHHC7, ZDHHC8, ZEB1, ZFAND2A, ZFAND3, ZFHX3, ZFP69, ZFYVE21, ZFYVE26, ZFYVE27, ZHX3, ZMAT3, ZMIZ1, ZMIZ2, ZMYM3, ZMYND8, ZNF101, ZNF124, ZNF185, ZNF207, ZNF277, ZNF366, ZNF395, ZNF397, ZNF469, ZNF470, ZNF516, ZNF548, ZNF561, ZNF589, ZNF598, ZNF644, ZNF664, ZNF677, ZNF691, ZNF777, ZNF880, ZNHIT3, ZNRF1, ZP3, ZPR1, ZSWIM3, ZSWIM4, ZYG11B, ZYX
Column: 44319_2024_69_MOESM2_ESM.xls-HRV16-UV_vs_MI-Ensembl

Paper: PMC10933434 (part 2 of 3)
